Paper: PMC12119865
Gene lists read by software from the paper's tables and supplementary files (Rummagene). Names were converted to human gene symbols, whatever the organism studied; row order is not kept.

Column: 42004_2025_1557_MOESM4_ESM.xlsx-Supplementary_Data_File1-Label-free_quantification_of_cellular_targets_of_compound_17B
Genes (170): CTSD RPL5 RPS9 ATXN10 RPN1 POF1B VDAC2 SLC3A2 PGK1 FASN ETF1 AKR1C3 UGDH FLNA CKAP4 SLC25A11 TUBA1C SERPINB1 UBA1 P4HB PRKDC RPS7 RTN4 KPNA2 ACTN4 ANXA11 RUVBL2 GNPAT MYH9 NPEPPS RACK1 HSP90B1 CLTC IPO4 BLTP2 SLC25A3 FLNB LRPPRC HSP90AA1 RPL27A ARPC4 CAPN1 RPS6 AIFM1 ATIC ACACA TFRC FAU CLIC1 CYB5B XRCC5 TLN1 ALDOA PA2G4 ENO1 UQCRC1 PHB2 HNRNPU RPL12 RPSA RPS2 DHX9 HNRNPK PCBP1 RPS5 PSMD5 CORO1C ATP5F1C DDOST BRAT1 CCT2 RTN3 PFKP HSPA1A RPL15 AHCY HADHA MYOF PGD PCNA RPS3A SFXN1 CAND1 YWHAQ PSMA3 HSPA5 PRDX6 TKT HNRNPH1 TXNRD1 RPS16 RPL28 ALDH3A1 ADRM1 DSTN RPS4X PYGB MYO1C DDX5 CCT5 NEDD4 RPS14 TUFM ITGB4 TCP1 MDH1 HMOX2 CSE1L ANXA1 PDCD6IP ABHD16A RPL18 RPL8 MTHFD1 MCM7 CCT8 CSTA TUBB3 HARS1 HSPH1 EPRS1 RPS15A KHSRP LYZ PSMD3 RPL32 IPO5 RPL18A HNRNPF BLMH FSCN1 OCIAD1 SLC25A20 NDUFB10 NDUFB5 CAD PRAF2 RPL14 HSPA9 GCN1 RPS20 IPO7 RPL7A PHB1 RPS8 PSMA6 CCT7 SND1 CCT4 UQCRC2 NDUFB9 RPL24 COPA GALK1 EIF4A3 VCP RPL13 RPL9 RPL3 MT-ND5 RPL4 MTCH2 IQGAP1 KPNB1 CCT3 RPL21 ATP2A2 NT5DC1 RPL22 MAT2A
